Source: Rummagene, which extracts columns of genes from supplementary tables. Genes are given as human symbols even where the study used another organism, and not in the table's order.

Genes (1894): AAAS, AASDH, ABCF1, ABCF3, ABHD11, ABHD13, ABHD16A, ABHD3, ACAA1, ACADM, ACAT1, ACAT2, ACBD6, ACO2, ACOT7, ACOX1, ACP1, ACSL1, ACSL3, ACTG1, ACTN1, ACTR10, ACTR3, ACTR3B, ACTR3C, ACVR1, ADCY5, ADD1, ADGRF5, ADI1, ADRB1, ADRM1, ADSL, AFG3L2, AGGF1, AGPAT2, AIFM1, AIG1, AIMP2, AIP, AK2, AK3, AKAP7, AKIP1, AKIRIN1, AKR1B1, AKT1S1, AKTIP, ALAS1, ALDH7A1, ALDOA, ALG5, AMN, ANAPC13, ANAPC15, ANAPC16, ANK2, ANKRD10, ANKRD12, ANKRD17, ANKRD9, ANP32A, ANP32B, ANXA4, ANXA7, AOPEP, AP1M2, AP2A1, AP2M1, AP2S1, AP5M1, APBB2, APEH, APEX1, APH1A, APLP2, APOBEC3F, APP, APTX, ARF1, ARF5, ARFIP1, ARHGAP18, ARHGEF37, ARID4B, ARL1, ARL2, ARL4A, ARL5A, ARL6IP1, ARL6IP4, ARL6IP5, ARL6IP6, ARMC1, ARMCX3, ARPC1A, ARPC3, ARPC4, ARPC5, ARPP19, ARVCF, ASCL3, ASCL4, ATAD1, ATAD3C, ATF1, ATG13, ATG4D, ATG5, ATL1, ATL2, ATP13A2, ATP13A3, ATP1A1, ATP1B1, ATP2A3, ATP5F1A, ATP5F1B, ATP5F1C, ATP5F1D, ATP5MC1, ATP5MC3, ATP5MG, ATP5MK, ATP5PB, ATP5PD, ATP5PF, ATP5PO, ATP6AP1, ATP6AP2, ATP6V0A4, ATP6V0B, ATP6V0C, ATP6V0D1, ATP6V0D2, ATP6V0E1, ATP6V1A, ATP6V1B1, ATP6V1C2, ATP6V1D, ATP6V1E1, ATP6V1F, ATP6V1G1, ATP6V1G3, ATP6V1H, ATP7A, ATRAID, AUP1, AURKAIP1, AZGP1, B2M, B3GALT4, B3GNT2, B4GALT7, BABAM1, BAG1, BAG2, BAG6, BAX, BAZ1B, BAZ2B, BBLN, BBX, BCAP29, BCAP31, BCAS2, BCAT2, BCKDHA, BCL2, BCL2L1, BCS1L, BEST3, BEX5, BIK, BLCAP, BLNK, BLOC1S2, BLOC1S4, BNC2, BORCS7, BPIFA2, BPNT2, BRD7, BRK1, BROX, BSDC1, BSG, BSND, BSPRY, BTF3, BTG2, BUB3, BUD31, BZW1, C11orf16, C11orf58, C12orf57, C12orf75, C15orf61, C17orf75, C1QBP, C1orf115, C1orf122, C1orf21, C1orf56, C5orf24, C8orf76, C8orf82, C9orf152, C9orf78, CAAP1, CACNA2D1, CACNB3, CACYBP, CALCRL, CALM1, CALM2, CALML3, CALR, CALU, CAMK1, CAMK2B, CAMKK2, CAMLG, CAMTA1, CAPN2, CAPNS1, CAPRIN1, CAPZA1, CAPZA2, CAPZB, CARD19, CASC3, CASP6, CBR1, CBX1, CBX5, CBX6, CCAR1, CCDC124, CCDC148, CCDC22, CCDC34, CCDC50, CCDC90B, CCDC91, CCND3, CCNDBP1, CCNG2, CCNI, CCNK, CCT3, CCT5, CCT6A, CCT7, CCT8, CD164, CD24, CD2AP, CD2BP2, CD46, CD59, CD82, CD9, CD99L2, CDA, CDC123, CDC16, CDC42, CDC42SE1, CDC42SE2, CDC5L, CDIPT, CDKN1B, CEL, CELF2, CENPW, CEP20, CFL1, CFTR, CGGBP1, CHAC2, CHAF1A, CHCHD10, CHCHD2, CHCHD3, CHCHD5, CHD6, CHLSN, CHMP2A, CHMP2B, CHMP4A, CHMP5, CHMP6, CHST12, CHST15, CHTF8, CIAO1, CIAO2A, CIAPIN1, CIRBP, CIRSR, CISD1, CISD2, CIZ1, CLCN3, CLCNKA, CLCNKB, CLDN25, CLDN3, CLDN4, CLDN7, CLEC11A, CLN5, CLNK, CLNS1A, CLPTM1, CLTA, CLTB, CLYBL, CMAS, CMC2, CMC4, CMTM8, CMTR2, CNDP2, CNIH1, CNN3, CNOT3, CNOT7, CNPPD1, CNPY2, CNPY3, CNTN4, COA1, COA8, COG4, COL3A1, COL6A1, COMMD3, COMMD7, COMMD8, COMTD1, COPB1, COPE, COPS4, COPS5, COQ2, COQ4, COQ5, COQ6, COQ9, CORO1B, CORO7, COX15, COX17, COX20, COX4I1, COX5A, COX5B, COX6A1, COX6B1, COX6C, COX7A2, COX7A2L, COX7B, COX7C, COX8A, COXFA4, CPE, CPNE1, CPT1A, CRELD1, CRTC1, CSGALNACT1, CSNK2A1, CSNK2B, CSPG5, CSTB, CTDNEP1, CTR9, CTSA, CTSD, CTSL, CTSS, CTTNBP2, CUEDC2, CUTA, CWC15, CXCR4, CXXC1, CXXC5, CYB561D2, CYB5R1, CYB5R3, CYBA, CYC1, CYCS, CYFIP2, CYP26A1, CYP51A1, CYREN, DAP, DARS1, DBN1, DBNL, DCAF11, DCAF13, DCAF8, DCLRE1A, DCTD, DCTN1, DCTN2, DCTN3, DCTPP1, DDAH2, DDB1, DDRGK1, DDT, DDX1, DDX11, DDX19B, DDX27, DDX4, DDX5, DDX6, DECR1, DEGS1, DEGS2, DEK, DENND4C, DENR, DERL2, DEXI, DGKI, DGUOK, DHCR7, DHPS, DHRS1, DHRS7, DHRSX, DHX36, DIABLO, DIDO1, DIMT1, DLD, DMAC1, DMAP1, DMPK, DMRT2, DNAJB11, DNAJC25, DNAJC3, DNAJC8, DNAJC9, DNASE2, DNLZ, DNM2, DNPEP, DOCK1, DPP3, DPP7, DPY19L2, DRAP1, DRG1, DSP, DST, DTD1, DTNB, DTNBP1, DUSP11, DUSP23, DUSP4, DYNC1I2, DYNLRB1, DYNLT3, EBP, ECE1, ECHS1, EDF1, EEF1D, EEF1E1, EEF1G, EEF2, EEIG1, EFNB2, EGFR, EID1, EIF1AX, EIF1B, EIF2AK1, EIF3D, EIF3F, EIF3G, EIF3K, EIF3L, EIF3M, EIF4A2, EIF4A3, EIF4E, EIF4E2, EIF4EBP1, EIF4G2, EIF5, EIF5B, EIF6, EIPR1, ELAC2, ELAPOR1, ELF1, ELF2, ELMO2, ELOB, ELP6, EMC10, EMC3, EMC4, EMC6, EMC7, ENC1, ENOPH1, ENSA, ENTPD2, ENTPD6, EPC1, EPCAM, EPM2AIP1, EPS8, ERG28, ERH, ERLEC1, ERP29, ERP44, ESPN, ESRRA, ESRRG, ESS2, ETFA, ETNK2, ETV1, EXOC5, EXOC7, EXOSC10, EXOSC7, EXOSC8, EYA2, F8A1, FAABTP, FAAH2, FAIM, FAM114A1, FAM114A2, FAM120AOS, FAM131C, FAM13C, FAM162A, FAM234A, FAM24B, FAM32A, FAM3B, FAM3C, FAM43A, FAM50A, FASTK, FAT3, FBXL20, FBXL3, FBXO21, FBXO3, FBXO32, FBXO7, FBXO8, FDFT1, FDPS, FDX1, FHL2, FHOD3, FIP1L1, FKBP1A, FKBP2, FKBP3, FKBP4, FKBP5, FLAD1, FLYWCH2, FN3KRP, FNTA, FOXI1, FOXP1, FRG1, FRK, FRMD4B, FUNDC2, FUS, FYB2, G3BP1, GABARAP, GABARAPL2, GABRB2, GADD45G, GALK1, GALNT7, GALT, GAPDH, GAREM1, GAS2L1, GAS6, GCA, GCDH, GCLC, GCSH, GDI2, GET3, GET4, GFUS, GGA1, GGNBP2, GHITM, GID8, GKAP1, GLB1, GLOD4, GLRX3, GLRX5, GLUD1, GMCL1, GMPR, GNAS, GNB2, GNS, GOLGA7, GOLGB1, GOLM1, GOLT1B, GORASP2, GOT1, GPAA1, GPAT4, GPC6, GPD1L, GPI, GPM6B, GPR183, GPS1, GPT2, GRHPR, GRSF1, GSN, GSS, GSTM3, GTF2A2, GTF2F2, GTF3A, GTF3C5, GTF3C6, GTPBP6, GUK1, GUSB, GYG1, H1-0, H2AZ1, H2BC21, H2BC5, H3-3B, HACD3, HADHA, HADHB, HAGH, HAT1, HCCS, HDAC2, HDDC3, HEBP2, HECTD2, HEPACAM2, HERPUD1, HES6, HHAT, HIBCH, HIGD1A, HIGD2A, HIKESHI, HILPDA, HK1, HLA-A, HLA-B, HLA-C, HLA-E, HLA-F, HLTF, HM13, HMG20B, HMGB2, HMGB3, HMGCR, HMGN1, HMGN2, HMGN4, HMOX2, HNRNPA0, HNRNPA1, HNRNPA2B1, HNRNPA3, HNRNPC, HNRNPD, HNRNPDL, HNRNPH1, HNRNPH3, HNRNPK, HNRNPM, HNRNPR, HOMER3, HP1BP3, HRAS, HSD11B2, HSD17B10, HSD17B12, HSP90B1, HSPA2, HSPA5, HSPA8, HSPA9, HSPB1, HTATIP2, HTATSF1, ID2, ID3, ID4, IDH2, IDH3B, IDH3G, IDI1, IFNGR1, IFT52, IGF1, IGFBP5, IGSF1, IL18, ILF2, IMMT, IMP3, IMPA2, ING5, INIP, INPPL1, INSIG1, INTS12, INTS14, IP6K2, IQGAP2, IRF2BPL, IRF3, IRS1, ISCU, ISG20, ISOC1, ITGA6, ITGB1BP1, ITIH5, ITM2C, ITPA, ITPR2, ITPRID2, IVNS1ABP, JADE1, JAK1, JAM3, JPT1, KAT5, KAT8, KAZN, KCNE4, KCNMA1, KDM5A, KHDRBS1, KIAA1586, KIF5B, KIFAP3, KIFBP, KIT, KITLG, KLC2, KLF4, KLHDC2, KLHL22, KMT2C, KPNA2, KPNB1, KRR1, KRT10, KRT18, KRT7, KRT8, KRTCAP2, KTN1, KYAT3, LAMB1, LAMB2, LAMP2, LAMTOR1, LAMTOR4, LAPTM4B, LARGE2, LARP7, LDHA, LDHB, LDOC1, LEO1, LETM1, LGALS1, LGALS3, LIMA1, LIPA, LMAN2, LMBRD1, LMF2, LMO3, LMO4, LONP2, LPGAT1, LRATD1, LRCH4, LRRC1, LRRC41, LRRC42, LRRC61, LSM1, LSM2, LSM3, LSM6, LSM7, LSM8, LTAP1, LUZP1, LY6G5C, LYPLA1, LYSET, MACO1, MACROH2A1, MACROH2A2, MAD1L1, MAD2L1BP, MAD2L2, MAEA, MAF, MAF1, MAGED2, MAGEF1, MAGEH1, MAGOH, MAL, MAMDC2, MAN1B1, MAN1C1, MAN2A1, MANBAL, MANF, MAOA, MAOB, MAP1LC3A, MAP1LC3B, MAP2K6, MAP4, MAP7, MAPK13, MAPKAPK5, MAPRE1, MARCHF2, MARCHF5, MARCHF6, MARCKSL1, MARVELD3, MATCAP1, MATR3, MAX, MBOAT1, MCCC1, MCCC2, MCF2L, MCRIP1, MCRIP2, MCRS1, MCUR1, MDH1, MDH2, MDM4, MECP2, MED13L, MED4, MEIS2, MEN1, MESD, MESP1, METTL17, METTL23, METTL5, METTL9, MFF, MFSD1, MFSD6L, MGAT5, MGST1, MICOS10, MICU2, MIEN1, MIF, MIGA2, MIMS2, MINDY1, MISP, MKRN1, MLF2, MLST8, MMADHC, MMP11, MMP24OS, MMUT, MNAT1, MOAP1, MOB2, MOB3B, MOCS2, MORC4, MPC1, MPDU1, MPLKIP, MPST, MRFAP1, MRPL1, MRPL12, MRPL15, MRPL17, MRPL18, MRPL19, MRPL2, MRPL21, MRPL27, MRPL28, MRPL3, MRPL33, MRPL34, MRPL37, MRPL38, MRPL39, MRPL4, MRPL41, MRPL47, MRPL48, MRPL50, MRPL51, MRPL58, MRPL9, MRPS10, MRPS14, MRPS18B, MRPS18C, MRPS21, MRPS22, MRPS26, MRPS28, MRPS33, MRPS34, MRPS35, MRPS7, MRS2, MSRA, MTCH2, MTDH, MTFP1, MTFR1L, MTG1, MTIF3, MTMR3, MTSS1, MTX2, MUC20, MVB12B, MXD4, MYL12B, MYL6, MYLIP, MYO6, MYZAP, N4BP2L2, NAA10, NAA15, NAA20, NAA35, NAA60, NABP2, NADSYN1, NAGK, NAP1L4, NARF, NARS1, NASP, NAXE, NBDY, NCALD, NCAM1, NCBP2, NCSTN, NDFIP1, NDUFA10, NDUFA12, NDUFA13, NDUFA5, NDUFA6, NDUFA7, NDUFA8, NDUFA9, NDUFAB1, NDUFAF4, NDUFB10, NDUFB11, NDUFB2, NDUFB3, NDUFB4, NDUFB5, NDUFB6, NDUFB7, NDUFB8, NDUFB9, NDUFC1, NDUFC2, NDUFS1, NDUFS2, NDUFS3, NDUFS4, NDUFS5, NDUFS6, NDUFS7, NDUFS8, NDUFV1, NDUFV2, NELFCD, NENF, NET1, NEU1, NEURL1, NFE2L2, NFKBIB, NFKBIL1, NFU1, NGFR, NGRN, NHERF1, NICOL1, NIFK, NINJ1, NIPSNAP2, NIT2, NKTR, NMRAL1, NMRK1, NNT, NOB1, NOC2L, NONO, NOSIP, NOTCH2, NOVA1, NPEPPS, NPM1, NPM3, NR1H2, NR6A1, NRCAM, NRDC, NREP, NRIP3, NRP2, NSL1, NSMCE1, NSUN2, NT5C, NT5DC1, NTN1, NUBP2, NUCB1, NUCKS1, NUDT14, NUDT16L1, NUDT22, NUDT5, OAT, OAZ2, OCIAD1, OCIAD2, OLA1, ORAI3, ORC4, OS9, OSBPL10, OSBPL1A, OSBPL9, OSTC, OSTF1, OTUB1, OXCT1, P3H2, P4HB, PACRG, PAFAH1B3, PAGR1, PAIP1, PAIP2, PARD6G, PARK7, PARP1, PARVB, PBDC1, PBX1, PBX3, PBXIP1, PCBP1, PCGF2, PCMT1, PCNP, PCP4, PCSK1N, PDCD2, PDCD6, PDCL, PDCL3, PDE11A, PDE1A, PDE1C, PDGFD, PDHA1, PDHB, PDIA4, PDIA6, PDZD11, PEBP1, PERP, PEX16, PEX2, PEX39, PFDN6, PFKL, PFKP, PFN1, PFN2, PGAM1, PGD, PGK1, PGLS, PGRMC1, PGRMC2, PGS1, PHACTR3, PHB1, PHB2, PHF1, PHF11, PHF3, PHF5A, PHGR1, PHLDA1, PHYH, PIGF, PIGT, PIM3, PIN1, PINK1, PIP4P1, PJA2, PKM, PKNOX1, PLAA, PLAAT4, PLCB4, PLCG2, PLEK2, PLEKHA3, PLEKHB1, PLEKHB2, PLEKHF2, PLEKHJ1, PLIN5, PLK2, PLOD3, PLPP1, PLPP2, PLPPR1, PLRG1, PLXDC2, PMCH, PMF1, PNISR, PNKD, PNMA3, PNMA6A, PNO1, PNPLA8, POLD4, POLR2H, POLR2K, POMP, PON2, POP4, POSTN, PPA2, PPCS, PPDPF, PPIA, PPIB, PPM1A, PPP1CA, PPP1CC, PPP1R11, PPP1R12A, PPP1R14B, PPP1R2, PPP2CA, PPP2R1A, PPP3CC, PPP4C, PPP6C, PQBP1, PRADC1, PRAF2, PRCP, PRDX2, PRDX3, PRDX6, PRELID1, PRKAG1, PRKAG2, PRKCSH, PRKRA, PRKX, PRMT1, PRMT2, PRORP, PROX1, PRP4K, PRPF38A, PRPF38B, PRPF40A, PRPSAP1, PRR13, PRR14, PRR15, PRR5, PRRC2B, PRRC2C, PRRG2, PRSS2, PSAP, PSEN2, PSMA1, PSMA2, PSMA3, PSMA4, PSMA5, PSMA7, PSMB1, PSMB10, PSMB5, PSMB6, PSMB7, PSMB8, PSMC1, PSMC3, PSMC4, PSMC5, PSMD1, PSMD11, PSMD13, PSMD14, PSMD3, PSMD4, PSMD6, PSMD7, PSMD8, PSMD9, PSME1, PSME3, PSME3IP1, PSMF1, PSMG1, PSMG3, PTBP1, PTER, PTGER3, PTGES2, PTK2, PTMA, PTMS, PTOV1, PTP4A3, PTPN2, PTPN9, PTS, PUF60, PXK, PXYLP1, PYM1, QPCT, QSOX1, RAB10, RAB11A, RAB11B, RAB13, RAB18, RAB1A, RAB24, RAB2A, RAB3IP, RAB40B, RAB5A, RAB5C, RAB6A, RAB7A, RAB8A, RABAC1, RABEP1, RABEP2, RABIF, RACGAP1, RAD23A, RAD23B, RALA, RALBP1, RAMP2, RAN, RANBP1, RAP1B, RARRES2, RARS2, RASD1, RASL12, RASSF6, RBBP4, RBBP6, RBL2, RBM18, RBM22, RBM3, RBM42, RBM8A, RBMX, RBP1, RBX1, RCAN2, RCC1L, RCN2, RDH11, REEP5, REPIN1, RERE, RERG, RESF1, REST, RET, RETREG1, RETREG2, RFC3, RFC5, RFK, RGMA, RGS2, RHBDD2, RHBDL2, RHEB, RIC8A, RINL, RMND5B, RNASEH2A, RNASEH2C, RNF11, RNF115, RNF167, RNF186, RNF187, RNF34, RNF4, RNF5, RNH1, RNMT, RNPEP, RNPS1, RO60, ROBO1, ROCK1, ROGDI, RPA2, RPF1, RPH3AL, RPL3, RPN2, RPRM, RPS19BP1, RRAGA, RRAGD, RSF1, RSRC2, RSU1, RTCB, RTF2, RTL8A, RTN3, RTRAF, RUFY1, RUNX1T1, RUNX2, RXYLT1, SAE1, SAFB2, SAMM50, SARAF, SARNP, SARS2, SBNO1, SC5D, SCAMP3, SCAND1, SCAPER, SCD, SCD5, SCFD1, SCG2, SCIN, SCN9A, SCNN1A, SCNN1B, SCOC, SCP2, SCUBE2, SDC2, SDCCAG8, SDF4, SDHA, SDHAF2, SDHB, SDHC, SDHD, SDK2, SEC11C, SEC14L1, SEC22B, SEC22C, SEL1L, SELENOF, SELENOK, SELENOT, SEMA3C, SEMA4C, SEPHS2, SEPTIN7, SEPTIN9, SERBP1, SERF2, SERGEF, SERINC2, SERINC3, SERPINF1, SERPINI2, SET, SF3A2, SF3A3, SF3B1, SF3B3, SF3B4, SF3B5, SF3B6, SFXN4, SH2D4A, SH3BGRL, SH3GLB1, SH3YL1, SHISA2, SHOC2, SHPRH, SHTN1, SIAH1, SIAH2, SIGIRR, SIL1, SINHCAF, SIRT2, SIX1, SKIC8, SKP1, SLBP, SLC12A2, SLC16A3, SLC16A7, SLC25A11, SLC25A17, SLC25A25, SLC25A3, SLC25A39, SLC25A4, SLC25A5, SLC25A6, SLC29A1, SLC2A12, SLC30A6, SLC35A4, SLC35B4, SLC35F3, SLC35F5, SLC41A3, SLC43A2, SLC4A11, SLC67A1, SLC6A9, SLC9A2, SLCO3A1, SLIRP, SLTM, SMAD1, SMAP1, SMARCA2, SMARCA4, SMARCB1, SMARCC1, SMARCD1, SMARCE1, SMC2, SMC3, SMIM14, SMIM24, SMIM26, SMOC1, SMPDL3A, SMS, SNAP29, SNAPIN, SNF8, SNRNP35, SNRNP40, SNRPB2, SNRPD2, SNRPE, SNX17, SNX3, SNX4, SNX7, SOCS1, SORBS2, SORL1, SOS1, SOX2, SOX4, SP2, SPAG7, SPCS1, SPCS2, SPCS3, SPINK2, SPINT1, SPINT2, SPOCK3, SPRYD4, SRA1, SRARP, SREBF2, SRGAP1, SRM, SRP14, SRP19, SRP9, SRR, SRSF10, SRSF11, SRSF3, SRSF9, SS18L2, SSB, SSBP1, SSRP1, SSU72, ST14, ST3GAL6, ST6GALNAC4, ST7, STAC2, STAMBP, STAP1, STARD4, STIP1, STK25, STK3, STK39, STMN1, STMP1, STON2, STRAP, STS, STUB1, STX8, STXBP2, SUB1, SUCLG1, SUMO1, SUMO2, SUPT16H, SUPT20H, SUSD3, SUSD4, SVBP, SVIP, SYCE1L, SYF2, SYMPK, SYNE2, SYNGR2, SYNJ2BP, SYT17, TACC2, TADA3, TAF6L, TAF7, TAGAP, TALDO1, TAPBPL, TBC1D1, TBC1D14, TBC1D4, TBCA, TBCB, TBCC, TBCD, TBPL1, TCEA1, TCEAL4, TCF4, TCP1, TCTA, TDRD3, TELO2, TENT2, TERF1, TERF2IP, TEX261, TEX264, TFCP2L1, TFF3, TFG, THAP11, THAP12, THAP4, THAP5, THAP8, THBS1, THEMIS2, THRAP3, THTPA, THUMPD3, TIA1, TIAM2, TIMM13, TIMM17B, TIMMDC1, TINF2, TIPRL, TLE1, TLE2, TLE5, TLK1, TM2D1, TM2D2, TM2D3, TM7SF2, TM9SF3, TMBIM4, TMCO1, TMED1, TMED10, TMED2, TMED9, TMEM106C, TMEM123, TMEM141, TMEM14C, TMEM161A, TMEM167A, TMEM171, TMEM176B, TMEM179B, TMEM183A, TMEM184C, TMEM203, TMEM205, TMEM208, TMEM214, TMEM223, TMEM230, TMEM25, TMEM50A, TMEM51, TMEM53, TMEM59, TMEM60, TMEM61, TMEM70, TMEM9B, TMOD4, TMPO, TMPRSS11E, TMPRSS13, TMSB4X, TMTC3, TMUB1, TMX2, TMX4, TNFAIP3, TOM1, TOMM40, TOR1A, TOR1AIP1, TOR2A, TOR3A, TP53I3, TP53INP2, TPBG, TPD52, TPGS1, TPI1, TPM1, TPMT, TPRKB, TPX2, TRAPPC12, TRAPPC4, TRAPPC5, TREX1, TRIM47, TRIP11, TRIR, TRMT10C, TRNT1, TRPM2, TSC22D4, TSEN15, TSEN34, TSG101, TSNAX, TSPAN5, TSPAN6, TSPO, TSPYL1, TST, TTC14, TTC19, TTC39C, TUBB, TUBB2A, TUBB2B, TUBB3, TUFM, TUSC2, TUSC3, TWF1, TWF2, TWSG1, TXN, TXN2, TXNDC12, TXNDC17, TXNDC9, TXNL4A, TYW3, U2AF1, UBA1, UBA2, UBA3, UBAC2, UBE2A, UBE2D3, UBE2E1, UBE2E3, UBE2F, UBE2H, UBE2I, UBE2J2, UBE2N, UBE2Q2, UBL4A, UBR3, UBR4, UBXN1, UBXN4, UBXN6, UCHL3, UFD1, UFL1, UFSP2, UGP2, ULK1, UNC50, UNK, UNKL, UPB1, UPF3A, UQCC1, UQCC3, UQCR11, UQCRB, UQCRC1, UQCRC2, UQCRFS1, UQCRH, UROD, UROS, USF2, USO1, USP11, USP31, USP33, USP34, USP39, USP5, VAMP2, VAMP3, VAPA, VAV2, VBP1, VCP, VDAC1, VDAC2, VGLL4, VMA12, VPS25, VPS26A, VPS29, VPS51, VTA1, VTI1B, VWA1, WASHC3, WBP1L, WBP2, WDR1, WDR18, WDR33, WDR45, WDR45B, WDR46, WDR6, WDR83OS, WLS, WSB2, WTAP, WWC1, XRCC5, XTBD1, YAE1, YBX1, YIF1B, YWHAB, YWHAE, YWHAH, YWHAQ, YWHAZ, ZBTB1, ZBTB17, ZBTB20, ZC3H13, ZCCHC10, ZCCHC14, ZDHHC12, ZDHHC13, ZFAND2B, ZFAND6, ZFR, ZFYVE21, ZG16B, ZMAT2, ZMPSTE24, ZMYM2, ZNF207, ZNF253, ZNF254, ZNF292, ZNF32, ZNF385A, ZNF414, ZNF426, ZNF428, ZNF429, ZNF503, ZNF576, ZNF580, ZNF750, ZNF791, ZNHIT1, ZNHIT3, ZSWIM7, ZW10
Column: NIHMS1624031-supplement-1624031_Supp_Tab4.xlsx-Cluster_11-Ionocyte
Caption: SCN7A and glutamate receptor GRIA1 suggest alveolar fibroblasts are excitable cells with glutamatergic input (**Supplementary Table 4**)

Genes (1526): A1BG, A1CF, A2M, AACS, AAGAB, AAMP, ABAT, ABCB7, ABCC8, ABHD14A, ABHD16A, ABTB1, ACAA1, ACADM, ACADVL, ACAP2, ACOT7, ACSL1, ACTG1, ACTL6B, ACTN1, ACTR10, ACYP1, ACYP2, ADCY2, ADGRB3, ADGRG6, ADH1A, AFTPH, AHI1, AIG1, AK3, AKAIN1, AKAP8L, AKR1B1, AKR7A2, ALAD, ALB, ALDH1A1, ALDOA, ALDOC, ALG14, ALG9, AMIGO2, AMN1, ANK3, ANKRD12, ANXA6, ANXA7, AOPEP, AP1S1, AP1S2, AP2A1, AP2M1, AP2S1, APBB1, APBB3, APIP, APLP1, APOE, APOH, APP, ARF3, ARF5, ARFGEF3, ARHGEF12, ARHGEF5, ARID4B, ARL16, ARL2BP, ARL3, ARL5A, ARL6IP1, ARMCX1, ARMCX3, ARPC1A, ARSA, ARSL, ASB8, ASCL1, ASGR1, ASMTL, ASNS, ASNSD1, ASPHD1, ASXL3, ATAD3C, ATG3, ATOX1, ATP2B1, ATP5F1A, ATP5F1B, ATP5F1C, ATP5F1D, ATP5MC2, ATP5MC3, ATP5PB, ATP5PF, ATP6AP1, ATP6V0B, ATP6V0C, ATP6V0E2, ATP6V1E1, ATP6V1G1, ATRAID, ATRX, ATXN10, ATXN7L3B, AURKAIP1, AURKC, AZGP1, AZI2, B3GAT3, B3GNT8, B4GALT7, B4GAT1, BAALC, BAG1, BAG5, BAMBI, BAX, BAZ2A, BBIP1, BCAM, BCAS2, BCL11A, BCLAF1, BEX1, BEX2, BEX3, BEX4, BHLHE41, BIN1, BIRC6, BKGD, BLCAP, BLTP1, BMERB1, BNIP1, BPIFA1, BRAT1, BRMS1, BSG, BSPRY, BTF3L4, BTG1, BTG2, BUB3, C11orf58, C12orf57, C1orf122, C3orf38, C5orf22, C6orf62, CACNA1B, CACTIN, CADM2, CALCA, CALD1, CALM1, CALM2, CALM3, CALY, CAMK1D, CAMK2B, CAMLG, CAMTA1, CAMTA2, CANX, CAPZB, CASD1, CBR1, CBX1, CBX5, CBX6, CCDC106, CCDC107, CCDC198, CCDC24, CCDC28A, CCDC85B, CCDC86, CCDC90B, CCND2, CCNI, CCS, CCSER2, CCT3, CCT7, CCT8, CD164, CD24, CDC42BPA, CDH2, CDHR3, CDK16, CDK17, CDK18, CDK2AP1, CDK5, CDK5R2, CDR2L, CDS2, CEBPZOS, CELF3, CELF4, CENPV, CEP15, CEP41, CERS2, CERS5, CES3, CFAP36, CFL1, CGNL1, CGRRF1, CHCHD2, CHD2, CHD6, CHD7, CHDH, CHGA, CHGB, CHID1, CHLSN, CHMP2A, CHMP4C, CHMP5, CHPF, CHST1, CHST14, CIAPIN1, CIART, CIBAR1, CIC, CIRBP, CITED1, CKAP2, CKB, CLDN5, CLIC1, CLIC4, CLIP3, CLN5, CLNS1A, CLSTN3, CLU, CMIP, CMTM8, CNBP, CNIH1, CNKSR3, CNMD, CNP, CNPY2, CNTN1, COG1, COL18A1, COMTD1, COPE, COPG1, COPRS, COPS3, COPS5, COX11, COX14, COX17, COX5B, COX7A2, COX7A2L, COX8A, CPE, CPLX2, CPM, CPQ, CPSF3, CREG1, CRELD1, CRMP1, CRTC2, CRY2, CRYBA2, CRYL1, CRYM, CSAD, CSDE1, CSRNP3, CSRP1, CST3, CSTF3, CTNNA2, CTNNAL1, CTSF, CUEDC2, CUTA, CWC15, CWC27, CYB5D2, CYB5R1, CYB5R3, CYB5R4, CYC1, CYFIP2, CYP2E1, CYSTM1, DAAM1, DACH1, DACH2, DCTN1, DCTN2, DCTN3, DCTN6, DCX, DDAH2, DDC, DDIT3, DDX17, DDX24, DDX5, DEMA1, DEPP1, DEUP1, DEXI, DGCR6L, DGKB, DGUOK, DHPS, DHX9, DIABLO, DIO2, DIRAS1, DIRAS3, DIS3L, DISP2, DKK3, DLGAP4, DLL3, DMAP1, DMPK, DMTN, DNAJB11, DNAJB14, DNAJB2, DNAJB9, DNAJC1, DNAJC12, DNAJC22, DNAJC4, DNAJC9, DNER, DNMT3A, DOHH, DOP1A, DOP1B, DPP7, DPYSL2, DPYSL3, DRAP1, DSP, DST, DTD1, DUSP10, DUSP2, DUSP26, DUSP4, DUT, DYNC1I1, DYNC2LI1, DYNLT3, EAPP, ECHDC3, ECI1, EEF1A1, EEF2, EEFSEC, EFHD2, EGR1, EGR2, EGR3, EGR4, EHBP1, EI24, EID1, EIF1B, EIF2A, EIF3D, EIF3E, EIF3H, EIF3L, EIF4A2, EIF4EBP1, EIF5, ELAPOR1, ELAVL4, ELMO1, ELOC, ELP5, EMC10, EMC4, EMC7, EMC8, EMC9, EMD, ENO2, ENOPH1, ENPP5, ENTPD2, EOLA2, EPB41L2, EPCAM, EPCIP, EPDR1, EPHA4, EPM2AIP1, ERCC1, ERG28, ERI3, ERLEC1, ERO1B, ERP29, ESD, ESF1, ESPL1, ESPN, ETFA, ETFB, ETS2, EWSR1, EXOSC1, EXT2, EXTL2, F5, FAHD2A, FAM120AOS, FAM131C, FAM161A, FAM174A, FAM174B, FAM174C, FAM204A, FAM217B, FAM234A, FAM241B, FAM3A, FAM3B, FAM43A, FANCL, FAXDC2, FBLN7, FBXL5, FBXO11, FBXO2, FBXO3, FBXO44, FBXW7, FCHSD2, FEZ1, FFAR4, FGF12, FGF14, FIBP, FIS1, FKBP1B, FKBP2, FKBP3, FKBP4, FKBP8, FLNB, FLYWCH2, FMNL2, FNDC3A, FNTA, FOS, FOXP4, FRA10AC1, FRZB, FTH1, FUBP1, FUNDC2, FURIN, FXYD2, FXYD5, FXYD6, FZD3, G3BP2, G6PC3, GABARAP, GABARAPL2, GABRB3, GADD45G, GAL3ST1, GALNT13, GAMT, GANAB, GAP43, GAPDH, GAS7, GATD3, GBE1, GC, GCA, GCDH, GCH1, GDAP1, GDAP1L1, GDI1, GDI2, GEMIN2, GET1, GET3, GET4, GFRA3, GHDC, GHITM, GJB1, GJC3, GLB1, GLG1, GLRB, GLRX5, GMPR2, GNAI3, GNAO1, GNAS, GNAZ, GNG3, GNG4, GNPAT, GOLGA4, GOLGA7, GOLGA7B, GOLT1A, GPAA1, GPALPP1, GPI, GPKOW, GPS1, GPT, GPX3, GRHPR, GRIA2, GRIK3, GRM4, GRN, GRP, GSDME, GSK3B, GSN, GSTM3, GSTO1, GSTO2, GTF2A2, GTF2H3, GTF3A, GTF3C6, H1-10, H2AZ1, H2BC21, H3-3B, HACD3, HADHA, HAGH, HAX1, HCCS, HCFC1R1, HDAC10, HDAC5, HDHD3, HDHD5, HEBP2, HEXB, HEY1, HIBCH, HIGD1A, HIKESHI, HLA-A, HLA-B, HLA-C, HLTF, HMCES, HMGB1, HMGCS2, HMGN2, HNRNPA0, HNRNPA2B1, HNRNPK, HNRNPR, HOOK1, HOXB2, HOXB5, HP1BP3, HPCAL1, HPF1, HPRT1, HRAS, HS1BP3, HSD17B12, HSD17B8, HSP90AB1, HSPA5, HSPA9, HSPB1, HTATIP2, HTATSF1, HTRA1, HYI, IBTK, ICA1, ID2, ID4, IDH1, IDH3G, IDI1, IDS, IER3IP1, IFFO1, IFI35, IFIT1, IFIT3, IGDCC3, IGFBP2, IGFBP5, IGSF8, IL10RB, IL17RB, IL20RA, ILF2, ILF3, INA, INHBA, INHBB, INSM1, IP6K2, IRAK1BP1, IRF2BP1, IRF2BP2, IRS2, ISOC2, ISY1, ITGB1BP1, ITIH1, ITM2B, ITM2C, ITPK1, IZUMO2, IZUMO4, JAM3, JCHAIN, JSRP1, JTB, JUN, JUNB, KCNA4, KCNH2, KCNH6, KCNIP4, KCNK12, KCNK3, KCNMA1, KCTD12, KCTD8, KDM5C, KEAP1, KHK, KIAA0232, KIF12, KIF19, KIF1A, KIF21A, KIF3A, KIF5B, KIF5C, KIFC2, KLC1, KLF10, KLF16, KLF9, KLHDC2, KLHDC8B, KPNB1, KRABD4, KXD1, KYAT3, LAMP1, LAMTOR1, LAMTOR3, LASP1, LCMT1, LETMD1, LGALS1, LGALS3BP, LGMN, LIPA, LMBRD1, LMCD1, LNP1, LNPK, LOC728392, LPIN1, LPL, LRP1, LRP12, LRPAP1, LRRC69, LRRTM3, LRTM2, LSAMP, LSM10, LSM4, LTAP1, LTBP3, LY6H, LYNX1, LYPD1, LYRM4, LYRM9, LYSMD2, M6PR, MACO1, MACROH2A1, MAF1, MAGED2, MAGEE1, MAGEF1, MAGEH1, MAN1A1, MAN1A2, MAN1B1, MAOB, MAP1A, MAP1B, MAP1LC3A, MAP2K6, MAP4K2, MAP7D2, MAPDA, MAPK10, MAPK3, MAPK8IP1, MAPKAP1, MAPRE1, MAPRE2, MAPRE3, MARCHF2, MARCHF6, MARCKS, MATR3, MB, MBP, MCOLN3, MCRIP1, MDK, MEAF6, MED29, MEF2D, MEIS2, MEST, METRN, METTL26, METTL9, MGMT, MIA2, MIDEAS, MIEN1, MIF, MINDY3, MINK1, MIPOL1, MKKS, MLF2, MLLT11, MLPH, MMD, MMP24OS, MOAP1, MOCS2, MORC3, MORF4L1, MOSPD2, MPC2, MPG, MPHOSPH8, MPPED2, MRE11, MRFAP1, MRPL20, MRPL21, MRPL24, MRPL28, MRPL3, MRPL41, MRPL42, MRPL43, MRPL49, MRPL55, MRPS15, MRPS26, MRPS28, MRPS34, MRPS7, MRPS9, MRS2, MS4A8, MSL2, MSL3, MT1F, MT1G, MTCH1, MTCH2, MTF2, MTFR1L, MTREX, MTRF1L, MTURN, MYCBP2, MYEF2, MYG1, MZF1, MZT2A, MZT2B, N4BP2L1, N4BP2L2, NAAA, NAE1, NAP1L1, NAP1L4, NAP1L5, NARS1, NAV1, NAXD, NAXE, NCALD, NCAM1, NCBP2AS2, NDFIP1, NDRG2, NDRG3, NDUFA13, NDUFA5, NDUFA8, NDUFAB1, NDUFAF3, NDUFB10, NDUFB11, NDUFB2, NDUFB6, NDUFB7, NDUFB8, NDUFB9, NDUFS2, NDUFS3, NDUFS7, NDUFS8, NDUFV3, NEB, NECAP1, NECTIN2, NEFL, NEFM, NEGR1, NELFA, NENF, NEURL1, NFASC, NFATC4, NFYC, NGRN, NICN1, NICOL1, NIN, NIPSNAP1, NIPSNAP2, NIPSNAP3A, NLGN1, NME3, NMT2, NNAT, NOL3, NOL4, NOL4L, NONO, NOS1AP, NOVA1, NPB, NPDC1, NPRL3, NPW, NPY, NR0B2, NR3C1, NR4A2, NRXN1, NSD3, NSDHL, NSMCE2, NT5C3A, NTHL1, NTPCR, NUB1, NUDT16L1, NUDT2, NUFIP1, NUP93, NUPR2, OAZ1, OAZ2, OCIAD1, OCIAD2, ODR4, OGT, OLA1, OPN3, OPTN, OS9, OSBP, P4HTM, PACRG, PAFAH1B2, PAFAH1B3, PAIP1, PAIP2, PAK3, PAM, PANK2, PAPOLA, PARD6A, PARK7, PARL, PARP9, PARVB, PCBD1, PCBP3, PCGF5, PCLO, PCM1, PCMT1, PCNP, PCP4, PCSK1, PCSK1N, PCSK2, PDAP1, PDCD10, PDCD4, PDCD5, PDCD6, PDHB, PDIA3, PDIA6, PDK2, PDLIM7, PDZD11, PEBP1, PEG10, PELI3, PEMT, PEPD, PEX19, PFDN2, PFDN4, PFDN5, PFKM, PFN2, PGAM1, PGAM2, PGP, PGRMC2, PHB1, PHF14, PHF2, PHF20L1, PHGR1, PHLDA1, PHPT1, PIAS2, PIEZO2, PIGH, PIGK, PIGP, PIGT, PIN1, PINK1, PIP4P2, PITHD1, PITX1, PJA2, PKIB, PKIG, PKM, PLD3, PLEKHB1, PLGRKT, PLOD2, PLXDC2, PMVK, PNISR, PNKD, PNKP, PNMA1, PNRC1, PNRC2, PODXL2, POLDIP2, POLR2G, POLR2K, POLR3GL, POMT1, PON1, PON3, POU2F1, PPM1G, PPP1CC, PPP1R14B, PPP1R17, PPP1R1A, PPP1R3F, PPP2R1B, PPP2R2B, PPP2R5E, PPP3CA, PPP3CB, PPP3CC, PPT1, PQBP1, PRAP1, PRCC, PRDX2, PRKCSH, PRMT7, PRNP, PROC, PROX1, PRP4K, PRPF18, PRPF38B, PRPF40A, PRPS1, PRPSAP2, PRR14, PRRC2C, PRRT3, PSAP, PSD, PSEN2, PSIP1, PSMA1, PSMB1, PSMB5, PSMB6, PSMB7, PSMC2, PSMC3, PSMD1, PSMD10, PSMD2, PSMF1, PSMG1, PSPC1, PTCD3, PTMS, PTN, PTOV1, PTP4A3, PTPN6, PTPRN, PTPRN2, PUF60, PURA, PWP1, PWP2, QDPR, QPCT, QTRT1, RAB17, RAB2A, RAB3A, RAB40B, RABAC1, RABGGTB, RAD1, RADX, RALGAPA1, RALYL, RAMP1, RANBP1, RASD1, RASSF5, RBFA, RBIS, RBM17, RBM3, RBM34, RBP4, RCAN3, RCOR3, RDH11, RDH12, REC8, REEP2, REEP5, RETREG1, RETREG2, REV3L, RFC1, RFK, RFXANK, RGN, RGS3, RGS7BP, RHBDD2, RHEB, RHNO1, RHOB, RIC8A, RIMS2, RIN1, RING1, RINL, RIOK2, RNASEH2B, RNASET2, RNF11, RNF13, RNF138, RNF139, RNF141, RNF150, RNLS, RPAIN, RPH3AL, RPL15, RPL3, RPL36AL, RPL5, RPL6, RPL7A, RPL7L1, RPRM, RPRML, RPS27A, RPS4X, RPUSD2, RRN3, RSBN1, RTBDN, RTCA, RTKN, RTL5, RTL8C, RTN1, RTN3, RUNDC3A, RWDD1, S100A1, SAMD11, SAP18, SARAF, SARNP, SAT2, SCAF1, SCAMP1, SCAMP5, SCARB2, SCCPDH, SCG2, SCG3, SCG5, SCGN, SCML1, SCN3A, SCN7A, SCOC, SDR39U1, SEC11C, SEC62, SELENOH, SELENOK, SELENOM, SELENOT, SEMA3E, SEPHS2, SEPTIN7, SERINC1, SERPINA1, SERPINA6, SERPINE2, SERPINI1, SEZ6L, SEZ6L2, SFPQ, SGCE, SH3BGRL, SHISA4, SHKBP1, SKIC8, SKP1, SLC22A17, SLC25A11, SLC25A4, SLC29A4, SLC2A13, SLC30A9, SLC32A1, SLC35B1, SLC35D3, SLC35F3, SLC35G2, SLC36A4, SLC37A4, SLC39A6, SLC41A3, SLC8A1, SMARCB1, SMC6, SMCO4, SMIM1, SMIM10L1, SMIM29, SMIM30, SMIM5, SMN1, SMOC1, SMOC2, SMPD1, SMPD3, SMYD3, SNAP25, SNAP91, SND1, SNF8, SNRNP40, SNRPC, SNX10, SNX11, SNX12, SNX17, SNX19, SNX3, SNX9, SOD1, SOD3, SON, SPAG16, SPARC, SPCS1, SPCS2, SPHKAP, SPINT2, SPRY2, SPTBN4, SREK1, SRM, SRP14, SRP9, SRPK2, SRRM3, SRRM4, SRSF2, SRSF3, SRSF5, SRSF9, SSBP1, SSBP4, SSR1, SSR4, SST, SSU72, SSX2IP, ST13, STAC, STARD10, STIP1, STK25, STMN1, STMN2, STMN3, STMN4, STMP1, STOML2, STRAP, STT3A, STUB1, STX10, STXBP5L, STYXL1, SUCLA2, SUCLG1, SUCO, SUMO2, SUN1, SV2A, SVIP, SYNRG, SYT1, SYT10, SYT13, SYT4, SYT5, SYT7, SZRD1, TACC2, TADA3, TAF6, TAF7, TAF9, TAFA5, TAGLN3, TAOK3, TAPBPL, TARDBP, TATDN3, TBC1D8, TBCA, TBCB, TCEA1, TCEA2, TCEAL1, TCEAL2, TCEAL3, TCEAL4, TCEAL5, TCEAL7, TCEAL8, TCEAL9, TCF4, TCP1, TCTN1, TDP2, TEF, TENT5A, TERF1, TERF2IP, TESC, TEX2, TEX261, TFAP4, TFF1, TFF3, TGIF1, THAP6, THNSL2, THOP1, THRA, THTPA, TIMP1, TIPRL, TLE5, TM2D1, TM2D3, TM4SF4, TM4SF5, TM7SF2, TM7SF3, TMED6, TMED7, TMEM141, TMEM14A, TMEM14B, TMEM14C, TMEM151A, TMEM160, TMEM163, TMEM176A, TMEM176B, TMEM178B, TMEM181, TMEM184B, TMEM201, TMEM205, TMEM230, TMEM25, TMEM256, TMEM47, TMEM59L, TMEM61, TMEM69, TMEM80, TMEM9B, TMPRSS6, TMUB1, TMX1, TMX4, TNFRSF11B, TNK2, TNRC6A, TNRC6C, TOLLIP, TOMM22, TOP2B, TOR1AIP1, TPD52, TPD52L1, TPGS1, TPP1, TPPP, TPST2, TRAF3IP2, TRAF7, TRAPPC12, TRAPPC13, TRAPPC3, TRAPPC4, TRAPPC6A, TRIM2, TRIM4, TRIP11, TSC22D3, TSHZ2, TSPAN7, TSPYL1, TSPYL2, TSR2, TSSC4, TSTD3P, TTC14, TTC19, TTC3, TTC32, TTC39A, TTC6, TTLL7, TTR, TUBA1A, TUBA1B, TUBB, TUBB2A, TUBB2B, TUBB3, TUBD1, TULP4, TUSC3, TXN2, TYW3, UBALD1, UBB, UBE2D3, UBE2E1, UBE2E3, UBE2G1, UBE2N, UBE2Q1, UBE2Q2, UBE2R2, UBE2S, UBE2V2, UBL5, UBXN1, UBXN6, UCHL1, UCP2, UNC45A, UNC80, UPF2, UQCRB, UQCRFS1, UROD, UROS, USF2, USH1C, USP11, USP27X, USP36, UTP18, VAMP2, VAMP4, VAPB, VBP1, VCAN, VCP, VDAC2, VDAC3, VEGFB, VIL1, VIM, VIRMA, VMA22, VPS28, VPS29, VTI1B, VTN, WDR45, WDR46, WIPI2, WRAP73, WWOX, XIAP, XRN1, YIF1A, YIPF2, YIPF3, YJU2, YWHAQ, ZBTB20, ZBTB7A, ZC3H14, ZCRB1, ZFAND2B, ZFAND6, ZFTRAF1, ZFX, ZFYVE19, ZFYVE27, ZKSCAN1, ZMAT3, ZMYM3, ZNF32, ZNF324, ZNF326, ZNF428, ZNF467, ZNF483, ZNF500, ZNF503, ZNF528, ZNF566, ZNF580, ZNF618, ZNF654, ZNF747, ZNF775, ZNF800, ZNF83, ZNF91, ZNHIT1, ZRANB2, ZSCAN18
Column: NIHMS1624031-supplement-1624031_Supp_Tab4.xlsx-Cluster_12-Neuroendocrine
Caption: SCN7A and glutamate receptor GRIA1 suggest alveolar fibroblasts are excitable cells with glutamatergic input (**Supplementary Table 4**)

Paper: PMC7704697 (part 6 of 30)
